Paper: PMC11515771
Gene lists read by software from the paper's tables and supplementary files (Rummagene). Names were converted to human gene symbols, whatever the organism studied; row order is not kept.

Column: 13075_2024_3420_MOESM2_ESM.xlsx-Sheet1-Supplementary_Table_1_List_of_significantly_differentially_expressed_genes_in_BV2_cells_treated_with_Control_and_rWIF-1
Genes (54): ABCA6 ANKRD1 AOX1 ARC ATRX BBS12 CCDC107 CCDC150 CCL2 COL3A1 COX16 CRYAB CXCL2 DUSP1 DYNLT4 EAF2 EPM2A EQTN FAM167B FGF17 FOS GDF15 H3C6 H4C11 H4C4 HP ITGB1BP2 JUNB MDK MOB3B MTSS2 NAPRT NES NPM2 NUPR1 OCSTAMP PPP1R15A RAB20 RHOB RRH SERPINC1 SNX22 SPATA1 SPTBN5 SYNE4 TAF7L TEKT2 TMEM182 TMPRSS5 TRIM47 TXK WDR38 XIRP2 ZSCAN25
